Paper: PMC13720922 (part 3 of 4)
Gene lists read by software from the paper's tables and supplementary files (Rummagene). Names were converted to human gene symbols, whatever the organism studied; row order is not kept.

Column: oc6c00922_si_002.xlsx-TableS11_NinAlk_Mino-Gene
Genes (2056): AACS, AAR2, AARS1, AARSD1, AASDHPPT, ABCD1, ABCE1, ABCF1, ABCF2, ABRACL, ACAA1, ACAA2, ACADM, ACADVL, ACAP1, ACAT1, ACAT2, ACIN1, ACLY, ACO1, ACO2, ACOT1, ACOT13, ACOT7, ACP1, ACSF3, ACSL3, ACSL4, ACSS1, ACTA1, ACTA2, ACTB, ACTBL2, ACTG1, ACTL6A, ACTN4, ACTR1A, ACTR1B, ACTR2, ACTR3, ACY1, ACYP1, ADA, ADAR, ADGRE5, ADH5, ADISSP, ADK, ADRM1, ADSL, ADSS2, AFG3L2, AFTPH, AGFG1, AGPAT5, AGPS, AHCY, AHSA1, AIFM1, AIMP1, AIMP2, AIP, AK2, AK3, AK4, AKAP13, AKAP8, AKAP8L, AKR1A1, AKR1B1, AKR7A2, ALDH16A1, ALDH18A1, ALDH1B1, ALDH2, ALDH3A2, ALDH4A1, ALDH5A1, ALDH6A1, ALDOA, ALDOC, ALG5, ALKBH5, ALYREF, ANAPC7, ANKRD13A, ANKRD17, ANKRD44, ANKZF1, ANO6, ANP32A, ANP32B, ANP32E, ANXA11, ANXA2, ANXA4, ANXA5, ANXA6, ANXA7, AP1B1, AP1M1, AP2M1, AP3B1, AP3S1, APBB1IP, APEH, APEX1, API5, APMAP, APRT, ARAP1, ARCN1, ARF3, ARF5, ARFGAP2, ARFGAP3, ARFIP1, ARHGAP1, ARHGAP15, ARHGAP17, ARHGAP25, ARHGAP4, ARHGDIA, ARHGDIB, ARHGEF2, ARID1A, ARID3A, ARL3, ARL6IP5, ARL8B, ARPC1B, ARPC2, ARPC3, ARPC4, ARPC5, ARPC5L, ASCC1, ASMTL, ASNS, ASPSCR1, ASS1, ATAD3A, ATAD3B, ATIC, ATL2, ATL3, ATP1A1, ATP1B3, ATP2A2, ATP2A3, ATP5F1A, ATP5F1B, ATP5F1C, ATP5F1D, ATP5IF1, ATP5ME, ATP5MG, ATP5PB, ATP5PD, ATP5PO, ATP6V0C, ATP6V1A, ATP6V1B2, ATP6V1D, ATP6V1E1, ATP8A2, ATXN10, ATXN2L, AVL9, B2M, BABAM2, BAG5, BAG6, BANF1, BAX, BCAP31, BCAS2, BCAT1, BCCIP, BCKDHA, BCL2, BCL7A, BCLAF1, BDH2, BID, BIN1, BLOC1S1, BLOC1S4, BLVRA, BLVRB, BOD1L1, BOLA2, BOP1, BORCS5, BPNT1, BRD4, BRI3BP, BRPF3, BTF3, BTF3L4, BTK, BUB1, BUB3, BYSL, BZW1, BZW2, C11orf98, C1QBP, C5orf22, C8orf82, CAB39, CACYBP, CAD, CALM1, CALR, CALU, CAMK1D, CAMK2D, CAND1, CANX, CAP1, CAPG, CAPN1, CAPNS1, CAPRIN1, CAPZA1, CAPZA2, CAPZB, CARHSP1, CARS1, CASP1, CASP3, CAST, CAT, CBFB, CBR1, CBR3, CBR4, CBX1, CBX3, CCAR1, CCAR2, CCDC117, CCDC12, CCDC124, CCDC47, CCDC50, CCDC6, CCDC9, CCDC93, CCM2, CCS, CCT2, CCT3, CCT4, CCT5, CCT6A, CCT7, CCT8, CD19, CD2AP, CD2BP2, CD37, CD44, CD48, CD74, CD99, CDC123, CDC37, CDC42, CDC5L, CDC73, CDK1, CDK4, CDK9, CDKN2AIP, CDV3, CELF2, CEP170, CFAP298, CFDP1, CFL1, CHAMP1, CHCHD3, CHD4, CHERP, CHLSN, CHMP1A, CHMP1B, CHMP2A, CHMP4A, CHORDC1, CHRAC1, CHTOP, CIAPIN1, CIRBP, CISD2, CKAP4, CKAP5, CLIC1, CLIC4, CLINT1, CLPP, CLPTM1L, CLTA, CLTB, CLTC, CLUH, CMPK1, CNBP, CNDP2, CNOT11, CNOT3, CNOT9, CNP, CNPY2, COA3, COASY, COG3, COMMD10, COMMD3, COMMD5, COMMD8, COPA, COPB1, COPB2, COPE, COPG1, COPG2, COPS2, COPS3, COPS4, COPS8, COPZ1, CORO1A, CORO1C, CORO7, COTL1, COX4I1, COX5A, COX5B, CPNE1, CPPED1, CPSF1, CPSF2, CPSF6, CRIP1, CRIP2, CRKL, CRLF3, CRYZ, CS, CSE1L, CSK, CSNK2A1, CSNK2A2, CSNK2B, CSTF1, CSTF2, CSTF3, CTBP1, CTDP1, CTNNBL1, CTPS1, CTSD, CTSS, CTSZ, CUL1, CUL3, CUTA, CUX1, CWC15, CWC27, CYB5B, CYB5R3, CYBB, CYFIP2, CYRIB, DAD1, DAGLB, DAP, DARS1, DARS2, DAZAP1, DBI, DBN1, DBNL, DBT, DCP1A, DCPH1, DCPS, DCTD, DCTN1, DCTN2, DCTN3, DCTN4, DCTPP1, DCXR, DDAH2, DDB1, DDI2, DDOST, DDRGK1, DDT, DDX1, DDX17, DDX18, DDX19A, DDX20, DDX21, DDX23, DDX24, DDX27, DDX39A, DDX39B, DDX3X, DDX41, DDX42, DDX46, DDX47, DDX5, DDX50, DDX55, DDX56, DDX6, DECR1, DEK, DENR, DERA, DFFA, DGKA, DHPS, DHTKD1, DHX15, DHX30, DHX38, DHX9, DIABLO, DIAPH1, DIP2B, DIS3, DKC1, DLAT, DLD, DLST, DNAAF5, DNAJA1, DNAJA2, DNAJB1, DNAJB11, DNAJC17, DNAJC2, DNAJC8, DNM1L, DNM2, DNMT1, DNPEP, DNPH1, DOCK2, DOCK6, DOK3, DPF2, DPP3, DPP7, DPYSL2, DR1, DRG1, DSTN, DTD1, DTYMK, DUT, DYNC1H1, DYNC1I2, DYNC1LI1, DYNC1LI2, DYNLRB1, EBNA1BP2, ECH1, ECHS1, ECI1, ECPAS, EDC4, EDF1, EEA1, EEF1A1, EEF1A2, EEF1B2, EEF1D, EEF1E1, EEF1G, EEF2, EFHD2, EFTUD2, EHD1, EIF1, EIF1AX, EIF2AK2, EIF2B1, EIF2B2, EIF2B4, EIF2B5, EIF2S1, EIF2S2, EIF2S3, EIF3A, EIF3B, EIF3CL, EIF3D, EIF3E, EIF3F, EIF3G, EIF3H, EIF3I, EIF3J, EIF3K, EIF3L, EIF3M, EIF4A1, EIF4A2, EIF4A3, EIF4B, EIF4E, EIF4G1, EIF4G2, EIF4H, EIF5, EIF5A, EIF5B, EIF6, ELAC2, ELAVL1, ELMO1, ELOB, ELP3, EMC4, EMC7, EMD, EML4, ENO1, ENO2, ENO3, ENSA, ENY2, EPB41, EPN1, EPPK1, EPRS1, EPS15, EPS8L2, ERAP1, ERCC8, ERH, ERP29, ERP44, ESD, ESYT1, ESYT2, ETF1, ETFA, ETFB, EVL, EWSR1, EXOSC10, EXOSC2, EXOSC3, EXOSC6, EXOSC7, EXOSC9, EZH2, EZR, F5, FABP5, FAF1, FAF2, FAH, FAHD2A, FAM107B, FAM120A, FAM3C, FAM50A, FANCI, FARSA, FARSB, FASN, FASTKD4, FAU, FCHSD2, FCRLA, FDPS, FDXR, FECH, FEN1, FERMT3, FH, FIP1L1, FKBP11, FKBP1A, FKBP2, FKBP3, FKBP4, FKBP5, FKBP8, FLAD1, FLII, FLNA, FLNB, FLOT1, FLOT2, FMR1, FN3KRP, FNTA, FOXK1, FOXRED1, FRG1, FTSJ3, FUBP1, FUBP3, FUS, FXN, G3BP1, G3BP2, G6PD, GAA, GAB1, GADD45GIP1, GAK, GALE, GALK1, GALT, GANAB, GAPDH, GAR1, GARS1, GART, GAS7, GATAD2B, GBA1, GBE1, GBP2, GCDH, GCHFR, GCN1, GDI1, GDI2, GEMIN5, GEMIN7, GET3, GET4, GFM1, GFPT1, GFUS, GGA1, GGA2, GIGYF2, GINS4, GIT2, GLO1, GLOD4, GLRX, GLRX3, GLUD1, GLUL, GLYR1, GM2A, GMDS, GMEB1, GMFB, GMFG, GMPR2, GMPS, GNA13, GNAI2, GNAI3, GNB1, GNB2, GNL3, GNPDA1, GOLGA3, GOLPH3, GORASP2, GOT1, GOT2, GPALPP1, GPI, GPKOW, GPS1, GPT2, GPX1, GPX7, GRAP, GRB2, GRHPR, GRIPAP1, GRK2, GRWD1, GSKIP, GSPT1, GSPT2, GSR, GSS, GSTK1, GSTO1, GSTP1, GSTZ1, GTF2A1, GTF2B, GTF2F1, GTF2F2, GTF2I, GTF3A, GTPBP1, GTPBP4, GUSB, GYG1, H1-10, H1-4, H1-5, H2AC20, H2AC21, H2AC4, H2AZ1, H2BC1, H2BC12, H2BC13, H2BK1, H3-4, H3C15, H4C1, HACD3, HADH, HADHA, HADHB, HARS1, HAT1, HAUS1, HBA2, HBS1L, HCFC1, HCLS1, HDAC1, HDAC2, HDDC3, HDGF, HDHD2, HDHD5, HDLBP, HEATR5B, HEBP2, HGH1, HIBADH, HIBCH, HINT1, HINT2, HIP1R, HK1, HK2, HLA-A, HLA-B, HLA-C, HLA-DPB1, HLA-DQB1, HLA-DRA, HLA-DRB1, HLA-DRB3, HLA-DRB5, HMBS, HMG20A, HMGB1, HMGB2, HMGB3, HMGCS1, HMOX2, HNRNPA0, HNRNPA1, HNRNPA2B1, HNRNPA3, HNRNPAB, HNRNPC, HNRNPCL1, HNRNPD, HNRNPDL, HNRNPF, HNRNPH1, HNRNPH2, HNRNPH3, HNRNPK, HNRNPL, HNRNPM, HNRNPR, HNRNPU, HNRNPUL1, HNRNPUL2, HOMER3, HP1BP3, HPDL, HPRT1, HSD17B10, HSD17B4, HSP90AA1, HSP90AB1, HSP90B1, HSPA14, HSPA1A, HSPA1L, HSPA2, HSPA4, HSPA5, HSPA8, HSPA9, HSPB1, HSPD1, HSPE1, HSPH1, HTATSF1, HTRA2, HUWE1, HYOU1, HYPK, IAH1, IARS1, IARS2, IBA57, ICAM1, ICAM3, IDE, IDH1, IDH2, IDH3A, IDH3B, IFI16, IFI35, IGBP1, IGF2BP1, IGF2BP3, IGF2R, IGLL5, IK, IKZF1, IL16, ILF2, ILF3, IMMT, IMPDH1, IMPDH2, INF2, INPP5D, IPO4, IPO5, IPO7, IPO8, IPO9, IQGAP1, IQGAP2, IQSEC1, IRAK1, IRF2BP2, IRF2BPL, IRF4, IRGQ, ISG15, ISG20, ISOC2, IST1, ISYNA1, ITCH, IVD, IWS1, JPT1, JPT2, KARS1, KDM1A, KDM3B, KHDRBS1, KHSRP, KIF11, KIF5B, KPNA1, KPNA2, KPNA3, KPNA4, KPNA6, KPNB1, KRT18, KRT8, KTI12, KTN1, LACTB2, LAMP1, LAMTOR1, LAMTOR3, LANCL1, LAP3, LARP1, LARP4B, LARP7, LARS1, LASP1, LCP1, LDHA, LDHB, LEMD3, LETM1, LGALS1, LIG1, LIN7A, LIN7C, LMAN1, LMAN2, LMNB1, LMNB2, LONP1, LRCH3, LRCH4, LRPPRC, LRRC20, LRRC25, LRRC40, LRRC47, LRRC59, LRRFIP1, LSM12, LSM14A, LSM14B, LSM2, LSM3, LSM4, LSM5, LSM8, LSP1, LTA4H, LUC7L, LUC7L2, LUC7L3, LYAR, LYN, LYPLA1, LYPLA2, LZIC, MACROD1, MACROH2A1, MAD2L1, MAGED2, MAGOH, MAN1A1, MAN2B1, MAP1B, MAP2K2, MAP2K3, MAP4, MAP4K1, MAP7D1, MAPK1, MAPK3, MAPK9, MAPRE1, MAPRE2, MARCKS, MARCKSL1, MARK3, MARS1, MAT2A, MATR3, MBD3, MBNL1, MCCC2, MCM2, MCM3, MCM4, MCM5, MCM6, MCM7, MCMBP, MDH1, MDH2, ME2, MED24, MED9, MESD, METAP2, METTL1, METTL26, MFF, MICOS13, MIDEAS, MIF, MLF2, MLH1, MMS19, MOB1A, MOGS, MORC2, MPI, MPST, MPV17, MRE11, MRI1, MRPL11, MRPL15, MRPL16, MRPL17, MRPL23, MRPL40, MRPL48, MRPL50, MRPL51, MRPL53, MRPL9, MRPS16, MRPS22, MRPS23, MRPS26, MRPS28, MRPS31, MRPS33, MRPS34, MRPS5, MRPS6, MRTO4, MS4A1, MSH2, MSH6, MSI2, MSN, MTA2, MTAP, MTDH, MTHFD1, MTHFD1L, MTHFD2, MTOR, MTPN, MVD, MX1, MYBBP1A, MYDGF, MYG1, MYH10, MYH9, MYL12B, MYL6, MYL6B, MYO18A, MYO1C, MZB1, NAA10, NAA15, NAA25, NAA50, NAAA, NACA, NAMPT, NANS, NAP1L1, NAP1L4, NAPA, NARS1, NASP, NAT10, NBN, NCAPD2, NCAPH, NCBP2, NCLN, NCOA5, NCOR1, NDUFA2, NDUFA5, NDUFAF2, NDUFAF7, NDUFB10, NDUFB9, NDUFS3, NDUFS8, NDUFV1, NDUFV2, NECAP2, NEDD8, NEK9, NELFE, NEMF, NFATC2IP, NFE2L1, NFKB1, NFKB2, NFYB, NFYC, NHERF1, NHLRC2, NIBAN3, NIF3L1, NIPSNAP1, NIPSNAP2, NLN, NME1, NME2, NMT1, NNT, NOB1, NOC3L, NOLC1, NONO, NOP10, NOP16, NOP2, NOP56, NOSIP, NPEPPS, NPLOC4, NPM1, NPM3, NRDC, NSDHL, NSF, NSFL1C, NSUN2, NSUN5, NT5C2, NTPCR, NUBP2, NUCB1, NUCKS1, NUCLEOLIN, NUDC, NUDCD2, NUDCD3, NUDT1, NUDT16, NUDT21, NUDT5, NUFIP2, NUMA1, NUP153, NUP155, NUP160, NUP205, NUP210, NUP214, NUP43, NUP85, OAT, OCIAD2, OGDH, OGFR, OLA1, OPA1, ORC2, OS9, OSBP, OSTC, OSTF1, OTUD6B, OXA1L, OXCT1, OXSR1, P2RX7, P4HA1, P4HB, PA2G4, PABPC1, PABPC4, PABPN1, PAFAH1B1, PAFAH1B2, PAFAH1B3, PAICS, PAK2, PALS2, PAPOLA, PAPSS1, PARK7, PARP1, PATL1, PAWR, PAXBP1, PBDC1, PCBD1, PCBP1, PCBP2, PCF11, PCK2, PCM1, PCMT1, PCNA, PCNP, PDAP1, PDCD11, PDCD2L, PDCD4, PDCD5, PDCD6, PDCD6IP, PDCL3, PDHA1, PDHB, PDIA2, PDIA3, PDIA4, PDIA6, PDLIM1, PDLIM7, PDS5A, PDXK, PDXP, PDZD4, PEBP1, PEF1, PEPD, PFAS, PFDN1, PFDN2, PFDN4, PFKL, PFKM, PFKP, PFN1, PGAM1, PGAM5, PGD, PGK1, PGLS, PGM1, PGM2, PHB1, PHB2, PHF6, PHGDH, PHPT1, PICALM, PIH1D1, PIK3AP1, PIN1, PIN4, PIP4K2A, PITPNA, PITPNB, PITRM1, PKLR, PKM, PKN1, PLCG2, PLD4, PLEC, PLEK, PLEKHA2, PLIN3, PLPBP, PLRG1, PLXNA4, PM20D2, PMPCA, PMPCB, PMVK, PNN, PNP, PNPO, PNPT1, POFUT1, POLD1, POLDIP3, POLE3, POLE4, POLR1C, POLR2A, POLR2B, POLR2C, POLR2G, POLR3D, POMP, POP1, POR, POTEF, PPA1, PPA2, PPAT, PPCS, PPFIBP2, PPIA, PPIB, PPID, PPIF, PPIG, PPIH, PPIL1, PPIL2, PPIL3, PPM1F, PPM1G, PPME1, PPP1CA, PPP1CB, PPP1R10, PPP1R14B, PPP1R18, PPP1R2, PPP1R7, PPP1R8, PPP2R1A, PPP2R2A, PPP2R5D, PPP3CA, PPP4R2, PPP4R3A, PPP5C, PPP6C, PPP6R1, PPT1, PQBP1, PRCC, PRCP, PRDX1, PRDX2, PRDX3, PRDX4, PRDX5, PRDX6, PREP, PRKAR1A, PRKAR2A, PRKCSH, PRKD2, PRKDC, PRMT1, PRMT5, PRP4K, PRPF19, PRPF3, PRPF31, PRPF38A, PRPF38B, PRPF39, PRPF4, PRPF40A, PRPF6, PRPF8, PRPS1, PRPS2, PRPSAP1, PRPSAP2, PRRC1, PRRC2A, PRRC2C, PSAP, PSMA1, PSMA2, PSMA3, PSMA5, PSMA6, PSMA7, PSMB1, PSMB10, PSMB2, PSMB3, PSMB4, PSMB5, PSMB6, PSMB8, PSMB9, PSMC1, PSMC2, PSMC3, PSMC4, PSMC5, PSMC6, PSMD1, PSMD10, PSMD11, PSMD12, PSMD13, PSMD14, PSMD2, PSMD3, PSMD4, PSMD5, PSMD6, PSMD7, PSMD8, PSMD9, PSME1, PSME2, PSME3, PSME4, PSMF1, PSPC1, PSPH, PTBP1, PTCD3, PTER, PTGES2, PTGR1, PTGR2, PTMA, PTMS, PTP4A2, PTPA, PTPN1, PTPN11, PTPN12, PTPN23, PTPN6, PTPRC, PTPRCAP, PUF60, PUM1, PURA, PURB, PUS1, PUS7, PWP1, PYCARD, PYCR1, PYCR2, PYGB, PYM1, QARS1, QDPR, QKI, QRICH1, RAB10, RAB11B, RAB11FIP1, RAB1A, RAB1B, RAB21, RAB2A, RAB39B, RAB5A, RAB5B, RAB5C, RAB6A, RAB7A, RAB8A, RAB8B, RABEP2, RAC2, RACK1, RAD21, RAD23A, RAD23B, RAD50, RAE1, RALY, RAN, RANBP1, RANBP2, RANBP3, RANBP9, RANGAP1, RANGRF, RAP1B, RAP2B, RARS1, RASA4B, RASSF2, RAVER1, RBBP4, RBBP7, RBM10, RBM12, RBM14, RBM17, RBM25, RBM26, RBM28, RBM3, RBM38, RBM39, RBM42, RBM8A, RBMX, RCC1, RCC2, RCN1, RCOR3, RCSD1, RDX, RECQL, RFC4, RGS10, RHOA, RHOG, RIC8A, RILPL2, RIOX1, RNASEH2A, RNASEH2B, RNASEH2C, RNASET2, RNF113A, RNF169, RNF181, RNF31, RNF40, RNH1, RNMT, RNPS1, RO60, ROCK1, RP2, RPA1, RPA2, RPA3, RPIA, RPL10, RPL10A, RPL11, RPL12, RPL13, RPL13A, RPL14, RPL15, RPL17, RPL18, RPL18A, RPL19, RPL21, RPL22, RPL23, RPL23A, RPL24, RPL26, RPL27, RPL27A, RPL28, RPL29, RPL3, RPL30, RPL31, RPL32, RPL34, RPL35, RPL35A, RPL36, RPL37, RPL39, RPL4, RPL5, RPL6, RPL7, RPL7A, RPL8, RPL9, RPLP0, RPLP2, RPN1, RPN2, RPP25, RPRD1A, RPRD1B, RPS10, RPS11, RPS12, RPS13, RPS14, RPS15, RPS15A, RPS16, RPS17, RPS18, RPS19, RPS2, RPS20, RPS21, RPS23, RPS24, RPS25, RPS26, RPS27A, RPS27L, RPS28, RPS3, RPS3A, RPS4X, RPS5, RPS6, RPS6KA3, RPS7, RPS8, RPS9, RPSA, RPUSD2, RRBP1, RRM1, RRM2, RRP12, RRP15, RRP1B, RRS1, RSL1D1, RSU1, RTCA, RTCB, RTN3, RTN4, RTRAF, RUVBL1, RUVBL2, S100A11, S100A13, S100A4, S100A6, SAE1, SAFB, SAMM50, SAP18, SAR1A, SARNP, SARS1, SART1, SART3, SASH3, SBDS, SBNO1, SCAF4, SCAMP2, SCAMP3, SCAMP4, SCFD1, SCLY, SCRIB, SCRN1, SDAD1, SDF2, SDHA, SDHAF2, SEC11C, SEC13, SEC22B, SEC23A, SEC23B, SEC23IP, SEC24C, SEC31A, SEC61B, SEC61G, SEC63, SEL1L, SELENOF, SELENOH, SEPHS1, SEPTIN1, SEPTIN11, SEPTIN2, SEPTIN6, SEPTIN7, SEPTIN8, SEPTIN9, SERBP1, SERF2, SERPINB1, SERPINH1, SET, SF1, SF3A1, SF3A2, SF3A3, SF3B1, SF3B2, SF3B3, SF3B4, SF3B5, SF3B6, SFPQ, SFXN1, SGTA, SH3BGRL, SH3BGRL3, SH3BP1, SH3GLB1, SH3GLB2, SHMT2, SHPK, SIN3A, SIT1, SKIC3, SKP1, SLC12A2, SLC16A1, SLC1A5, SLC25A11, SLC25A3, SLC25A5, SLC25A6, SLC3A2, SLC4A1AP, SLC4A7, SLIRP, SLTM, SLX9, SMAP2, SMARCA5, SMARCC1, SMARCC2, SMARCD2, SMARCE1, SMC1A, SMC2, SMC3, SMC4, SMN1, SMNDC1, SMS, SMU1, SNAP23, SNAPIN, SND1, SNRNP200, SNRNP70, SNRPA, SNRPA1, SNRPB, SNRPB2, SNRPD1, SNRPD2, SNRPD3, SNRPE, SNRPF, SNU13, SNW1, SNX1, SNX12, SNX15, SNX2, SNX3, SNX6, SOD1, SOD2, SON, SORD, SPAG7, SPAG9, SPC24, SPCS2, SPCS3, SPN, SPTA1, SPTAN1, SPTBN1, SREK1, SRI, SRM, SRP14, SRP54, SRP68, SRP72, SRP9, SRRM1, SRRM2, SRRT, SRSF1, SRSF10, SRSF11, SRSF2, SRSF3, SRSF4, SRSF5, SRSF6, SRSF7, SRSF9, SSB, SSBP1, SSR2, SSR4, SSRP1, ST13, STAG2, STAT1, STAU1, STIP1, STK10, STK26, STK36, STK4, STMN1, STOML2, STRBP, STX12, STX4, STX7, STXBP2, SUB1, SUCLG2, SUDS3, SUGT1, SUMF2, SUMO1, SUPT16H, SUPT4H1, SUPV3L1, SWAP70, SYAP1, SYF2, SYK, SYMPK, SYNCRIP, SYNGR2, SYNRG, SZRD1, TAF10, TAF15, TAF7, TAF8, TAGLN2, TALDO1, TAPBP, TARDBP, TARS1, TARS3, TBC1D10C, TBC1D5, TBCA, TBCB, TBL3, TCEA1, TCERG1, TCF12, TCL1A, TCOF1, TCP1, TERF2, TERF2IP, TES, TFAM, TFG, TFRC, THOC2, THOC6, THOP1, THRAP3, TIA1, TIAL1, TIGAR, TIMCC, TIMM10, TIMM13, TIMM44, TIMM50, TIPRL, TKFC, TKT, TLN1, TMA16, TMED10, TMED4, TMED8, TMED9, TMEM109, TMEM205, TMEM214, TMEM230, TMOD3, TMPO, TMX1, TNPO1, TOLLIP, TOM1, TOMM22, TOMM34, TOMM40, TOR1AIP1, TOX4, TP53, TP53BP1, TP53RK, TPD52, TPD52L2, TPI1, TPM1, TPM2, TPM3, TPM4, TPP1, TPR, TRA2B, TRAM1, TRAP1, TRIM25, TRIM28, TRIM56, TRIM72, TRIP10, TRIR, TRMT112, TRMT61A, TRNT1, TRUB1, TSFM, TSG101, TSLIG1, TSLIG2, TSLIG3B, TSN, TSNAX, TSR1, TSR2, TST, TSTD1, TTC1, TTLL12, TUBA1C, TUBA3E, TUBA4A, TUBA8, TUBB, TUBB2B, TUBB3, TUBB4A, TUBB4B, TUBB6, TUBB8, TUBG1, TUBGCP2, TUFM, TWF2, TXLNA, TXLNG, TXNDC17, TXNDC5, TXNL1, TXNL4A, TXNRD1, U2AF2, U2SURP, UBA1, UBA2, UBA3, UBA5, UBA52, UBAP2, UBAP2L, UBE2D3, UBE2G1, UBE2I, UBE2J1, UBE2K, UBE2L3, UBE2L6, UBE2M, UBE2N, UBE2R2, UBE2S, UBE2V1, UBE2V2, UBE3A, UBFD1, UBL4A, UBLCP1, UBQLN1, UBQLN2, UBQLN4, UBR5, UBXN1, UBXN4, UBXN7, UCHL3, UCHL5, UCK2, UFC1, UFD1, UFL1, UFM1, UGGT1, UGP2, UMPS, UPF1, UPF3B, UQCRC1, UQCRC2, UQCRQ, URI1, UROD, USO1, USP10, USP11, USP14, USP15, USP24, USP39, USP5, USP7, USP9X, UTP14A, UXT, VAC14, VAMP8, VAPB, VARS1, VASP, VAT1, VBP1, VCL, VCP, VDAC1, VDAC2, VDAC3, VIM, VKORC1L1, VPS16, VPS25, VPS28, VPS33B, VPS36, VPS37B, VPS4B, VPS52, VTI1A, VTN, VWA8, WARS1, WAS, WASF2, WASHC2A, WBP11, WBP2, WDR1, WDR18, WDR33, WDR36, WDR77, WDR81, WIPF1, WIZ, WNK1, WTAP, XPA, XPO1, XPO7, XRCC5, XRCC6, XRN2, XTBD1, YARS1, YARS2, YBX1, YKT6, YLPM1, YME1L1, YTHDF2, YWHAB, YWHAE, YWHAG, YWHAH, YWHAQ, YWHAZ, ZC3H14, ZC3H15, ZC3H18, ZC3H4, ZC3HAV1, ZC3HC1, ZHX2, ZNF346, ZNF622, ZNF687, ZPR1, ZRANB2, ZW10

Column: oc6c00922_si_002.xlsx-TableS11_NinAlk_Mino-DrugBank_All
Genes (549): AARS1, ACADM, ACAT1, ACAT2, ACO2, ACOT13, ACP1, ACSL4, ACSS1, ACTA1, ACTA2, ACTB, ACTG1, ACTR2, ACTR3, ACY1, ADA, ADH5, ADSS2, AFG3L2, AHCY, AIFM1, AK2, AKR1A1, AKR1B1, ALDH18A1, ALDH1B1, ALDH2, ALDH3A2, ALDH4A1, ALDH5A1, ALDH6A1, ALDOA, ANXA2, ANXA4, ANXA5, APEX1, APRT, ARL3, ARPC1B, ARPC2, ARPC3, ARPC4, ARPC5, ASNS, ASS1, ATIC, ATP1A1, ATP1B3, ATP2A2, ATP5F1A, ATP5F1B, ATP5F1C, ATP5F1D, ATP5ME, ATP5MG, ATP5PO, ATP6V1A, ATP6V1B2, B2M, BCAT1, BCL2, BLVRA, BLVRB, BTK, C1QBP, CAD, CALR, CAMK1D, CAMK2D, CANX, CAPN1, CAPNS1, CARS1, CASP1, CASP3, CAST, CAT, CBR1, CCS, CCT3, CD19, CD44, CDC42, CDK1, CDK4, CDK9, CFL1, CLIC1, CLPP, CMPK1, COPG1, COX4I1, COX5A, COX5B, CPNE1, CRYZ, CS, CSK, CSNK2A1, CSNK2A2, CSNK2B, CTBP1, CTPS1, CTSD, CTSS, CYB5B, CYB5R3, CYBB, DARS1, DARS2, DBI, DCPS, DCXR, DDAH2, DDX39B, DDX5, DDX6, DECR1, DGKA, DHPS, DIABLO, DLAT, DNMT1, DNPEP, DPYSL2, DSTN, DTYMK, DUT, ECHS1, ECI1, EEA1, EEF1A1, EEF2, EIF2AK2, EIF2S3, EIF3F, EIF4A1, EIF4E, EIF6, ENO1, ENO2, ENO3, EPN1, EPRS1, ESD, EZH2, F5, FABP5, FAH, FARSA, FARSB, FASN, FDPS, FDXR, FECH, FEN1, FKBP1A, FLNA, FNTA, FUBP1, FXN, G6PD, GAA, GAK, GALE, GALK1, GANAB, GAPDH, GARS1, GART, GBA1, GCDH, GET3, GFUS, GLO1, GLRX, GLUD1, GLUL, GM2A, GMDS, GMPS, GNPDA1, GOT1, GOT2, GPI, GPT2, GPX1, GPX7, GRB2, GRK2, GSPT1, GSR, GSS, GSTK1, GSTO1, GSTP1, GSTZ1, GYG1, H1-4, HADH, HADHA, HARS1, HDAC1, HDAC2, HDGF, HIBADH, HIBCH, HINT1, HK1, HLA-A, HLA-B, HLA-DRA, HLA-DRB1, HLA-DRB3, HLA-DRB5, HMGB1, HMGCS1, HMOX2, HNRNPA2B1, HNRNPD, HNRNPF, HNRNPH1, HNRNPH3, HNRNPK, HNRNPL, HP1BP3, HPRT1, HSD17B10, HSD17B4, HSP90AA1, HSP90AB1, HSP90B1, HSPA2, HSPA4, HSPA5, HSPA8, HSPB1, HSPD1, HSPE1, HSPH1, IARS1, IARS2, ICAM1, IDE, IDH1, IDH2, IDH3A, IDH3B, IGF2R, IMPDH1, IMPDH2, IQGAP1, IRAK1, ISG20, ISYNA1, IVD, KARS1, KHSRP, KIF11, KRT8, LAP3, LARS1, LDHA, LDHB, LGALS1, LIG1, LMAN1, LTA4H, LYN, MAP2K2, MAP2K3, MAP4, MAP4K1, MAPK1, MAPK3, MAPK9, MARK3, MAT2A, MCCC2, MDH1, MDH2, ME2, METAP2, MIF, MS4A1, MTAP, MTHFD1, MTHFD2, MTOR, MYH9, MYL6B, NAAA, NAMPT, NARS1, NCOA5, NDUFA2, NDUFA5, NDUFB10, NDUFB9, NDUFS3, NDUFS8, NDUFV1, NDUFV2, NEK9, NFE2L1, NFKB1, NFKB2, NME1, NME2, NMT1, NNT, NOLC1, NPEPPS, NPM1, NSDHL, NSF, NT5C2, NUCB1, NUDC, OAT, OGDH, OXCT1, OXSR1, P4HA1, P4HB, PAFAH1B3, PAICS, PAK2, PAPOLA, PAPSS1, PARK7, PARP1, PCBD1, PCK2, PCMT1, PCNA, PDCD6, PDHA1, PDHB, PDIA3, PDXK, PDXP, PEBP1, PEF1, PFAS, PFN1, PGAM1, PGD, PGK1, PGM1, PHB1, PHB2, PHGDH, PIN1, PITPNA, PKLR, PKM, PKN1, PLIN3, PLPBP, PNP, PNPO, POLE3, POLE4, POR, PPAT, PPIA, PPIB, PPIF, PPIG, PPIH, PPP1CA, PPP2R1A, PPP2R2A, PPP3CA, PPP5C, PPT1, PRDX1, PRDX2, PRDX5, PRDX6, PREP, PRKAR1A, PRKAR2A, PRKDC, PRMT1, PRP4K, PSAP, PSMA1, PSMA2, PSMA3, PSMA5, PSMA6, PSMA7, PSMB1, PSMB10, PSMB2, PSMB3, PSMB4, PSMB5, PSMB6, PSMB8, PSMB9, PSMC3, PSME1, PSPH, PTGR1, PTGR2, PTPN1, PTPN11, PYCR1, PYCR2, PYGB, QDPR, RAB5A, RAB7A, RAB8B, RAC2, RACK1, RAN, RANBP1, RDX, RHOA, ROCK1, RPL10, RPL11, RPL13A, RPL14, RPL15, RPL18, RPL19, RPL23, RPL23A, RPL3, RPL35, RPL37, RPL4, RPL8, RPS13, RPS17, RPS18, RPS19, RPS2, RPS28, RPS5, RPS6, RPS6KA3, RPS8, RPS9, RPSA, RRBP1, RRM1, RRM2, RTCB, RUVBL2, S100A11, S100A13, S100A4, S100A6, SARS1, SCLY, SDF2, SDHA, SF1, SF3A2, SF3A3, SF3B1, SF3B3, SFPQ, SHMT2, SKP1, SLC12A2, SLC16A1, SLC1A5, SLC25A5, SLC25A6, SMARCA5, SMARCE1, SMS, SNRPA, SNRPD2, SNU13, SNX3, SOD1, SOD2, SORD, SPTBN1, SRI, SRP14, SRSF1, SRSF4, STIP1, STK10, STK26, STK36, SUCLG2, SYK, TAGLN2, TARS1, TFRC, TKT, TP53, TPD52L2, TPI1, TPM1, TPM3, TPM4, TPR, TST, TUBA1C, TUBA3E, TUBA4A, TUBA8, TUBB, TUBB2B, TUBB3, TUBB4A, TUBB4B, TUBB6, TUBG1, TUFM, TXNRD1, UBA1, UCK2, UMPS, UQCRC1, UQCRC2, UQCRQ, UROD, USP14, VARS1, VCP, VDAC1, VDAC2, VDAC3, VIM, VKORC1L1, VTN, WARS1, WAS, XPO1, YARS1, YARS2, YWHAB, YWHAE, YWHAH, YWHAQ, YWHAZ

Column: oc6c00922_si_002.xlsx-TableS11_NinAlk_Mino-Drugbank_Active
Genes (180): ACAT1, ACLY, ADA, ADK, AKR1B1, ALDH1B1, ALDH2, ALDH3A2, ALDH5A1, ANXA2, ANXA4, ANXA5, APEX1, ATIC, ATP1A1, ATP1B3, ATP2A2, ATP6V1A, BAX, BCL2, BLVRA, BLVRB, BRD4, BTK, CALM1, CAMK2D, CAPN1, CASP1, CASP3, CAT, CBR1, CD19, CD44, CDK1, CDK4, CDK9, CSNK2A1, CTSD, CTSS, DCPS, DDX5, DNMT1, DNPEP, DPYSL2, ECHS1, EEF2, EIF2B1, EIF2B2, EZH2, F5, FABP5, FASN, FDPS, FECH, FKBP1A, FLNA, FNTA, G6PD, GAA, GANAB, GAPDH, GART, GBA1, GLO1, GSR, GSS, GSTP1, HADH, HDAC1, HDAC2, HLA-DRA, HLA-DRB1, HLA-DRB3, HLA-DRB5, HPRT1, HSD17B10, HSP90AA1, HSP90AB1, HSPA1A, HSPD1, ICAM1, IDE, IDH1, IDH2, IDH3A, IDH3B, IGF2R, IMPDH1, IMPDH2, INPP5D, KDM1A, KIF11, LDHA, LDHB, LGALS1, LIG1, LTA4H, LYN, MAP1B, MAP2K2, MAPK1, MAPK3, MAPK9, MARCKS, MARK3, MDH2, METAP2, MIF, MS4A1, MTOR, NAMPT, NEDD8, NFKB1, NFKB2, NNT, NPEPPS, NUCLEOLIN, OGDH, P2RX7, PARP1, PAWR, PCNA, PDXK, PGD, PHB1, PHB2, PIN1, PKLR, PKM, PNP, POLD1, POLE3, POLE4, PPAT, PPIA, PPIB, PPIF, PPP1CA, PPP3CA, PPT1, PRDX5, PREP, PRKDC, PRMT5, PSMB1, PSMB10, PSMB2, PSMB5, PSMB8, PSMB9, PTPN1, PTPN11, ROCK1, RPL3, RPSA, RRM1, RRM2, SDHA, SF3B1, SLC12A2, SLC1A5, SLC25A5, SLC25A6, SMN1, SMS, SOD1, STK36, SYK, TFRC, TP53, TUBA4A, TUBB, TUBB3, TUBB4B, TUBG1, TXNRD1, UBA3, VCP, VKORC1L1, XPO1

Column: oc6c00922_si_002.xlsx-TableS14_CANinAlk_100uM-Gene
Genes (176): ABCE1, ACADM, ACTB, ACTR3, AK2, ALDH18A1, ALDOA, ATP5F1A, ATP5MG, BZW1, CARM1, CCT2, CCT3, CCT4, CCT5, CCT7, CCT8, CFL1, CLTC, CORO1A, CYP20A1, DAZAP1, DBNL, DDB1, DDX17, DDX39A, DDX39B, DECR1, DHX15, DUT, ECHS1, EEF1A1, EEF1D, EEF2, EIF3G, EIF4A1, EIF4H, EIF5A, ELAVL1, ESD, EXOSC6, FKBP1C, FUBP1, GAPDH, GPI, H2AC20, H2AZ1, H2BC12, H4C1, HLA-DRB1, HMGB2, HNRNPA1, HNRNPA2B1, HNRNPA3, HNRNPC, HNRNPD, HNRNPF, HNRNPH1, HNRNPK, HNRNPL, HNRNPM, HNRNPU, HSP90AA1, HSP90AB1, HSPA5, HSPA8, HSPA9, HSPB1, HSPD1, HSPE1, IDH2, IMMT, IMPDH2, LCP1, LDHA, LDHB, LRPPRC, LSP1, MARCKSL1, MAT2A, MBNL1, MCM3, MCM6, MCM7, MDH2, MSN, MTHFD1, MTHFD2, MYH9, NME2, NONO, NPM1, P4HB, PABPC1, PABPN1, PCBP1, PCBP3, PDCD5, PDIA3, PDIA6, PDLIM1, PFKP, PGAM1, PGK1, PKM, PNPO, PPIA, PPP5C, PRDX1, PRDX3, PRPS2, PSMA5, PSMB2, PSMC2, PSMC3, PSMC4, PSME2, PTBP1, PTMA, PUS7, RACK1, RBMX, ROMO1, RPL10, RPL13, RPL13A, RPL19, RPL23, RPL27A, RPL28, RPL3, RPL32, RPL4, RPS13, RPS14, RPS15, RPS15A, RPS16, RPS17, RPS18, RPS19, RPS2, RPS21, RPS26, RPS27, RPS3, RPS3A, RPS5, RPS6, RPS7, RPS8, RPUSD2, SAE1, SEPTIN6, SHMT2, SLC25A5, SLIRP, SMC1A, SNRPD1, SRP9, SRSF2, SSBP1, TAGLN2, TCEA1, TCP1, TMEM109, TRIM28, TUBA1B, TUBB, TUFM, UBA1, VCP, VDAC1, VIM, YBX1, YWHAG

Column: oc6c00922_si_002.xlsx-TableS15_CANinAlk_10uM-Gene
Genes (7): ACTG1, EEF1A1, EEF2, EXOSC6, HSP90AA1, PPIA, TUBA1B

Column: oc6c00922_si_002.xlsx-TableS16_CANinAlkvisCANinAlk-Gene
Genes (836): AARS1, ABCA10, ABCE1, ABRACL, ACAA2, ACADM, ACADVL, ACAT2, ACIN1, ACLY, ACO2, ACOT1, ACOT7, ACSL4, ACTA1, ACTA2, ACTB, ACTBL2, ACTR2, ACTR3, ADAR, ADRM1, ADSL, AFG3L2, AGPS, AHCY, AHSA1, AIFM1, AIP, AK2, AKR1B1, ALDH18A1, ALDOA, ALYREF, ANP32A, ANP32B, ANXA11, ANXA2, ANXA5, ANXA6, ANXA7, AP3B1, API5, APMAP, APRT, ARF3, ARF5, ARHGAP25, ARHGAP4, ARHGDIB, ARID3A, ARL3, ARL6IP5, ARL8B, ARPC4, ASNS, ATAD3A, ATIC, ATP5F1A, ATP5F1B, ATP5IF1, ATP5MG, ATP5PO, ATXN2L, BAG6, BAX, BCAS2, BID, BLMH, BLVRB, BTF3, BTK, BUB3, BZW1, BZW2, C1QBP, CAB39, CAD, CALM1, CALU, CANX, CAP1, CAPG, CAPRIN1, CAPZA1, CBFB, CBR1, CBX3, CCAR2, CCDC124, CCDC47, CCT2, CCT3, CCT4, CCT5, CCT6A, CCT7, CCT8, CD5, CDC37, CDC42, CDC5L, CDK1, CDKN2A, CDV3, CELF1, CFL1, CHCHD3, CIRBP, CLIC4, CLTC, CMPK1, CNBP, CNDP2, COPB1, COPS8, CORO1A, CORO7, COX4I1, CPNE1, CPSF6, CRYZ, CSE1L, CSK, CSNK2A1, CSTF2, CSTF3, CTNNBL1, DAGLB, DARS1, DARS2, DAZAP1, DBNL, DCK, DCP1A, DCPS, DCTPP1, DDB1, DDX1, DDX19A, DDX20, DDX21, DDX24, DDX39A, DDX39B, DDX3X, DDX42, DDX46, DDX5, DDX6, DECR1, DEF6, DERL1, DFFA, DHX15, DHX9, DIS3, DLD, DNAAF5, DNAJA1, DNAJC2, DNAJC8, DTYMK, DUT, DYNC1H1, ECHS1, EDC4, EEF1A1, EEF1A2, EEF1D, EEF1E1, EEF1G, EEF2, EHD1, EIF1, EIF1AY, EIF2S1, EIF2S3, EIF3A, EIF3B, EIF3CL, EIF3D, EIF3E, EIF3G, EIF3H, EIF3I, EIF4A1, EIF4A3, EIF4B, EIF4G1, EIF4G2, EIF4H, EIF5, EIF5A, EIF5B, EIF6, ELAVL1, ELMO1, EMD, ENO1, EPRS1, ERH, ESD, ETF1, ETFA, EVL, EWSR1, EXOC5, EZR, FAF2, FARSA, FARSB, FASN, FASTKD4, FEN1, FH, FIP1L1, FKBP1A, FKBP3, FKBP4, FKBP5, FLII, FLNA, FLOT1, FLOT2, FRG1, FUBP1, FUS, G3BP1, G6PD, GALK1, GANAB, GAPDH, GARS1, GART, GCDH, GCN1, GDI2, GEMIN5, GET3, GLRX3, GLUD1, GMFG, GMPR2, GMPS, GNB1, GNB2, GNL3, GPI, GRAP, GRB2, GSPT1, GSPT2, GSR, GSTP1, GTF2F2, GTF2I, H2AC20, H2AC4, H2AJ, H2AZ1, H2BC12, H2BC26, H3C15, H4C1, HADHA, HADHB, HARS1, HBA2, HCFC1, HCLS1, HDLBP, HFE, HINT1, HK2, HLA-DRA, HLA-DRB1, HMGB1, HMGB2, HMGB3, HNRNPA0, HNRNPA1, HNRNPA2B1, HNRNPA3, HNRNPAB, HNRNPC, HNRNPD, HNRNPDL, HNRNPF, HNRNPH1, HNRNPH3, HNRNPK, HNRNPL, HNRNPM, HNRNPR, HNRNPU, HNRNPUL2, HPDL, HSD17B10, HSP90AA1, HSP90AB1, HSP90B1, HSPA1A, HSPA1L, HSPA4, HSPA5, HSPA8, HSPA9, HSPB1, HSPD1, HSPE1, HSPH1, HUWE1, HYOU1, IARS1, IDH2, IDH3B, IGBP1, IGF2BP3, IK, IL16, ILF2, ILF3, ILKAP, IMMT, IMPDH2, INF2, INPP5D, IPO4, IPO5, IPO7, IQGAP1, IWS1, JPT1, KARS1, KHDRBS1, KHSRP, KIF11, KIF5B, KLC1, KPNB1, KTN1, LAMTOR3, LAP3, LARP4, LARS1, LCP1, LDHA, LDHB, LGALS1, LIG1, LMNB1, LONP1, LRPPRC, LRRC47, LRRC59, LSM14A, LSM3, LSM4, LSP1, LUC7L2, LUC7L3, LYPLA1, LYPLA2, MAGOH, MAPK1, MAPRE1, MARCKS, MARCKSL1, MARS1, MAT2A, MATR3, MBNL1, MCCC2, MCM2, MCM3, MCM4, MCM5, MCM6, MCM7, MDH1, MDH2, MICOS13, MPST, MRE11, MRPL11, MRPS18C, MRPS23, MRPS6, MS4A1, MSH2, MSH6, MSN, MTA2, MTAP, MTCH2, MTHFD1, MTHFD1L, MTPN, MYBBP1A, MYH9, MYL12B, MYL6, MZB1, NAA15, NAA50, NACA, NAMPT, NANS, NAP1L1, NAPA, NARS1, NASP, NDUFA9, NDUFAF2, NDUFB10, NDUFS8, NFYC, NHERF1, NIBAN3, NIPSNAP1, NLN, NME2, NNT, NONO, NOSIP, NPEPPS, NPM1, NPM3, NSFL1C, NSUN2, NUBP2, NUCB1, NUCLEOLIN, NUDC, NUDCD3, NUDT1, NUDT21, NUDT5, NUMA1, NUP133, NUP155, NUP93, OCIAD1, OGDH, OSBP, OSTC, OTUB1, P4HB, PA2G4, PABPC1, PABPN1, PAF1, PAFAH1B2, PAICS, PARK7, PCBP1, PCBP2, PCK2, PCMT1, PCNA, PCNP, PDAP1, PDCD4, PDCD5, PDCD6, PDHB, PDIA3, PDIA4, PDIA6, PDLIM1, PDS5A, PEBP1, PFAS, PFKL, PFKP, PFN1, PGAM1, PGAM5, PGD, PGK1, PGLS, PGM1, PHB1, PHB2, PHGDH, PIN1, PITPNB, PKM, PKN1, PLCG2, PLEKHA2, PLIN3, PNN, PNP, PNPO, POLD1, POLE3, POTEF, PPA1, PPA2, PPIA, PPIB, PPIH, PPP2CB, PPP2R1A, PPP4R2, PQBP1, PRDX1, PRDX2, PRDX3, PRDX5, PRDX6, PRKDC, PRMT5, PRPF19, PRPF3, PRPF6, PRPF8, PRPS1, PRPS2, PSMA1, PSMA2, PSMA3, PSMA5, PSMA6, PSMA7, PSMB2, PSMB3, PSMC1, PSMC2, PSMC3, PSMC4, PSMC5, PSMC6, PSMD11, PSMD14, PSMD2, PSMD3, PSMD5, PSMD6, PSMD7, PSME1, PSME2, PSME3, PSPC1, PTBP1, PTMA, PTPN6, PTPRC, PUF60, PUS7, RAB11A, RAB5C, RAC2, RACK1, RAD23B, RALY, RAN, RANBP1, RANGAP1, RAP1GDS1, RARS1, RAVER1, RBM14, RBM25, RBM3, RBM39, RBM8A, RBMX, RCC1, RCC2, RCN1, RCSD1, RGS10, RHOA, RILPL2, RNASEH2A, RNASEH2C, RNH1, RPA1, RPL10, RPL10A, RPL11, RPL12, RPL13, RPL13A, RPL14, RPL17, RPL18A, RPL21, RPL22, RPL23, RPL23A, RPL24, RPL27, RPL27A, RPL28, RPL3, RPL30, RPL31, RPL32, RPL34, RPL35A, RPL36, RPL38, RPL4, RPL5, RPL6, RPL7, RPL7A, RPL8, RPL9, RPLP0, RPLP2, RPRD1B, RPS10, RPS11, RPS13, RPS14, RPS15, RPS15A, RPS16, RPS17, RPS18, RPS19, RPS2, RPS21, RPS23, RPS24, RPS25, RPS26, RPS27A, RPS28, RPS29, RPS3, RPS3A, RPS4X, RPS5, RPS6, RPS7, RPS8, RPS9, RPSA, RRM1, RRM2, RTCB, RUVBL1, RUVBL2, S100A4, SAE1, SAFB, SAR1A, SARS1, SARS2, SASH3, SCAF4, SCAMP3, SCRN2, SDHA, SEC22B, SEC23B, SEC31A, SEC61B, SEC61G, SEC63, SEPTIN1, SEPTIN2, SEPTIN6, SEPTIN7, SEPTIN9, SERBP1, SF1, SF3A1, SF3A2, SF3B1, SF3B2, SF3B3, SFPQ, SFXN1, SGTA, SH3BGRL3, SH3BP1, SHMT2, SLC25A11, SLC25A24, SLC25A3, SLC25A5, SLC25A6, SLC2A6, SLC7A5, SLIRP, SLX9, SMARCA4, SMARCAD1, SMARCC1, SMARCE1, SMC1A, SMC2, SMC3, SMU1, SND1, SNRNP200, SNRNP70, SNRPA, SNRPA1, SNRPB, SNRPB2, SNRPD1, SNRPD2, SNRPD3, SNW1, SON, SORD, SPN, SQSTM1, SRA1, SRP14, SRP68, SRP72, SRPRB, SRRM2, SRRT, SRSF1, SRSF2, SRSF3, SRSF5, SRSF6, SRSF7, SRSF9, SSB, SSBP1, SSR2, ST13, STIP1, STK4, STMN1, STX7, SUB1, SUGT1, SWAP70, SYK, SYNCRIP, TACC3, TAF15, TAGLN2, TAPBP, TARDBP, TARS1, TBCA, TBCB, TBL2, TCEA1, TCL1A, TCP1, TFRC, THOP1, TIMCC, TIMM44, TIMM50, TKT, TLN1, TMEM109, TMEM41B, TMPO, TNPO3, TOMM34, TOMM40, TP53, TPD52L2, TPM3, TPR, TRA2B, TRAP1, TRIM28, TRIR, TRMT112, TTC1, TTI2, TUBA1C, TUBA3C, TUBA4A, TUBB, TUBB3, TUBB4A, TUBB4B, TUBB8, TUFM, TXNL1, U2AF1, U2AF2, UBA1, UBA2, UBA52, UBE2D3, UBE2I, UBE2N, UBE2V1, UBXN1, UBXN7, UCHL3, UCHL5, UGP2, UQCRC1, UQCRQ, USP10, USP14, USP5, USP7, UTP14A, VARS1, VASP, VAT1, VBP1, VCP, VDAC1, VDAC2, VIM, VPS25, VPS4B, VRK1, WARS1, WBP11, XPO1, XRCC5, XRCC6, YARS1, YBX1, YTHDF1, YTHDF2, YWHAE, YWHAG, YWHAQ, ZC3H4, ZC3HAV1, ZW10
